Paper: PMC5376649 (part 5 of 5)
Gene lists read by software from the paper's tables and supplementary files (Rummagene). Names were converted to human gene symbols, whatever the organism studied; row order is not kept.

Column: ncomms14744-s8.xlsx-Intersection_with_YAPdirecttarg-Number_of_overlaping_gene_target_hits
Caption: Supplementary Data 7Overlap between a cutaneous SCC signature and NHK and SCC13 ranked gene target hit lists and YAP/TAZ/TEAD target genes
Genes (1604): PLN, ACSBG1, MELK, GJB4, SF3B3, NXN, NEBL, MAD2L1, INA, HM13, LOX, PSMC1, PDGFRB, KLF9, GABRP, EN1, FGF7, HOXB1, CDCA8, DUSP4, SOD3, TMC5, IFIT3, AKIRIN2, SERPING1, NCALD, NCOA2, CDA, MAN1A1, KLHL24, EDN2, PTCD2, ZHX2, MAGI1, CAST, HDAC2, TNFRSF19, CYBRD1, RFTN1, IQSEC1, BDNF, MXRA8, CTHRC1, SMCHD1, KDM5A, ITGA2, NCOA3, ADAM19, MAP1B, GFOD1, GALNT14, EXPH5, NEIL2, CDH5, MALL, CAPN2, TJP2, GNAL, PRPF40A, IARS1, HPSE, GLRB, POP1, BMP2, CARD10, SCARB1, CYP1B1, SULF1, CD36, ZG16B, GNA15, LY6E, NEK2, RPLP1, MTMR1, MMUT, RGS10, EFNB2, DHRS7, RAB3GAP1, DENND1A, IRF8, ITSN1, HSPH1, STMN2, C14orf132, IFIT2, AKAP12, CLIC4, TXNRD1, CDR2, TOP1, PHACTR2, ERBIN, DLGAP4, ERAP1, GNE, ATP10B, ANK3, VRK2, ETV1, LFNG, TPD52, MAMDC2, GTPBP4, AREG, PLLP, PIK3R1, S1PR1, SMAD4, KNTC1, KIF5B, CD207, MTAP, EXOSC2, PI3, PRSS23, EMX2, ANXA2, NMNAT3, RPS6KA3, MMP3, POLDIP3, PKP1, CXCL3, GOSR2, ELOC, MAP3K1, PIK3R3, STAT5A, CFH, SGCG, TDRD3, SMURF2, RUSC2, INPP4B, MBD2, GLRX, LRRFIP2, LMNA, SPIDR, CTSH, PGM2, STC1, AOPEP, MTF2, SLC20A1, GFRA1, DRD2, SPINT2, PCSK5, ADD3, FOXO3, CETN3, STAMBP, MYO10, P2RX7, CLPB, CPNE3, CLTC, RUVBL1, VPS37B, FAM167A, FYB1, SH2D5, LDLR, CSE1L, IGFBP4, COL5A1, PDE4D, NRP1, BCAR3, NID1, LAMC1, CYP26B1, ENG, ANGPTL2, MAP3K13, PDCD6, GATA3, PAMR1, TACC1, PLCB1, TFAP4, PDP1, POSTN, COBL, HSBP1, FLG, IGFBP7, YWHAZ, BCL9, PDK3, LYN, BOC, DLG2, USP9X, SORBS1, ARHGAP22, KRT34, C5orf15, NGEF, EED, GOT1, FOXN3, SGCD, SMAD5, CAV1, PODXL, NRP2, AFF1, ADAMTSL4, NFATC3, RIPOR1, BMAL1, CLK4, SLCO3A1, SERPINB7, PSMB7, FSCN1, STAT3, TM2D3, SYDE1, MSL2, PDGFA, IGF2BP2, VPS13A, CUL3, TLE1, DLX2, EZR, AFG2B, TRIB2, SDC4, APBA2, CDH1, RHOBTB1, LCE5A, BMP4, SHB, TIMP3, HIP1, RAB22A, PI15, SIPA1L2, DDX3X, GNAQ, CSNK1D, CRYL1, CREB3, PSAT1, PRKCA, CCN2, SERPINE1, SPRY4, CAP1, MFAP2, PIK3C2G, FBXO32, CD151, USP12, ENTREP1, MYH9, SMPD3, DMXL1, ATP9A, RNASE4, TUBB6, SAT1, CLIP2, CITED2, NCK1, GLIPR1, DIO2, PSMD3, ANGPTL4, SQLE, STAM2, TCEA3, TMSB10, SCD, CACNG4, MAGEA4, IER3, SUGCT, CDK7, PPL, BBS10, WNT4, RTN1, MATN2, MED27, SULF2, ABCA5, ITGA3, ETV6, GULP1, LIMA1, SGK1, TFAP2A, GSTP1, PUM2, CDKN3, SYNJ2, ANXA5, KLF5, KRT23, DAP, YWHAQ, TK2, YTHDC1, ABHD2, CFAP251, IQGAP2, NFE2L3, POLD4, P2RY2, PCLO, DEPP1, EPB41L2, KDM3A, TMEM165, BTC, FABP5, DCT, GAS1, ITPRID2, ZMYND11, FZD1, IFFO1, SERPINA1, CRY1, TIPARP, ANKRD46, ABCA8, PHLDB1, NOP53, RAB32, AKAP13, ELL, RPS3A, OXCT1, CCR7, KRT7, CHST2, ZNF721, ATAD2B, EPHA2, HMOX2, GADD45B, RORA, PPP1R15A, EPHB6, CDK5R1, PTH1R, AHR, SERINC2, PUM1, UBE2H, SNX16, RETREG1, PADI2, PTGIS, HACD1, LRIG1, ARHGEF2, MEOX2, COL1A1, CRADD, CHEK2, DOCK2, NUP160, ELMO1, KDM2B, MEGF9, KATNB1, RALGDS, KCNJ15, CYP27A1, RHOT1, PSAP, BCL2, UST, SYNGR1, RPS26, ATF7IP, CD2, GPRC5A, SPARC, ID2, GNAI1, BNIP3L, CLDN23, GALNT1, KIT, FAP, HNRNPA3, FN1, GRAMD1C, LIF, WEE1, ARHGEF18, HOMER3, CILK1, CALCRL, AEN, ZMYND8, STT3B, RUNX2, NDRG1, CDYL, PITX1, MAPT, GSTO2, BAIAP2, SORT1, CENPC, SERPINE2, RCN1, CKAP2L, CEMIP, TUBB, RAB31, CCDC93, FAM174B, PABPC4, TRAPPC9, NEDD4L, HES5, EHD4, SLC2A8, KRT15, BBS2, CPEB3, DR1, FGF1, ST3GAL2, SLC7A5, ARFGEF2, ARL14, ADRB2, ARHGEF17, IL1A, PAM, MYOD1, HPGD, MTRF1, FMNL2, ERMP1, ARID3B, KIF23, PKIA, ASAP2, MAP2K3, TIMM8A, EXT1, MGP, HIPK2, AUH, SLC30A1, ERG, TOMM5, FBXW7, LRRFIP1, ARPC5, LIPA, FBXL7, FAM181B, NIPBL, LARP1, ELL2, BCL11B, GSDME, TNFRSF12A, WNT2, CDV3, SLC6A9, POGK, TMEM219, MAPK9, CHN2, FGGY, NUDT6, PTPN3, SLC27A1, ZNF365, FHL1, NCK2, SPOCK2, PRDX3, EYA2, AMIGO2, CYTIP, DHRS9, IGF1, LIMK2, SCCPDH, PIK3CA, DLC1, UBE2E1, TRAPPC3, CA2, HNMT, PRPSAP2, SMC3, PAK2, MAEA, MAP4K3, QDPR, FRYL, RIPK2, DRC3, LDHA, PKIG, THY1, STXBP6, QKI, RAPGEF3, TFAM, CENPE, YEATS4, STK39, LAMA2, EEA1, ARGLU1, ARHGEF7, ELF3, PPFIBP1, BUB1B, RWDD3, COL15A1, BZW1, KCTD12, ILF3, CTNND1, RAB27B, LOXL2, QPCT, CGN, PPM1D, ARHGAP5, RPS7, RAI14, CCNA2, PCCA, CHN1, PLPP3, CACNA1C, PPP1R13L, PRSS8, PRKAR1A, PGM1, MAF, TRIB1, ALCAM, EPS8, PRKCB, CLDN8, TXN2, USP6NL, DIS3L, ADM, GSN, LHFPL2, SNAI2, MYBL1, RAB14, TBX2, CCN6, CLASP1, PRKCI, FLI1, FNDC1, CXCL14, MXRA7, TANC1, MYO6, SLC44A1, CTBP2, APLNR, RRAGB, PMP22, KRT75, BASP1, PI4K2A, FNBP1, PARD3, EGFLAM, COL11A1, CYP2A13, ATP2C1, CPE, CXCR4, BARD1, STX3, CARHSP1, BMAL2, CTSZ, CAMK2B, ATXN2, TBC1D1, ACTR3, KMT2E, MPDZ, CDH11, NNMT, HOPX, LAMA4, PLOD2, WDR1, CAPNS2, TGFBR3, MAN1C1, MERTK, MTX2, UBE4B, MED13L, GOT2, GAS6, SULT1C2, EDNRB, RLIG1, PSME4, ABI2, NFIB, TNFAIP6, EFEMP1, CDC25B, ANXA4, MCAM, FST, VCAM1, MRPL36, C1orf21, FGF9, MMP24, KIF13A, TM4SF1, JHY, NAP1L1, LAMA5, MIPEP, SEL1L, DDX21, IL20RB, ANXA11, FZD5, NR4A2, BCL11A, COL1A2, TRAM2, ATP6V1E2, IL1R2, RB1CC1, ITPR3, LPCAT1, GHR, DHCR24, NSFL1C, RUNX1, C1D, OCLN, UGCG, APPL2, HIVEP3, NFIX, CD2AP, STMN1, GSK3B, ACAP2, TRIM33, TUFT1, DENND2B, CAVIN1, S100A12, PTPRU, WFDC2, CCN1, ID1, NIBAN2, GEMIN6, BTRC, COL8A1, FBLIM1, CEP152, SUCLG2, S100A16, STC2, ZCCHC2, MMP10, TIPE3, TOP2B, E2F3, GDF10, PXDN, CLYBL, GRHL2, ROR1, SENP2, MSN, CTDSPL, FAM107B, UCK2, TTBK2, CABLES1, DMKN, NRDC, CMKLR2, AP4S1, GNAI2, ZNF706, MEF2C, BID, GBP6, APOO, OGT, SNX5, PSMB9, APBA1, SPIN1, ZNF573, METAP2, SERPINA3, TOM1L2, SPRR2E, NBEA, KCNAB1, ARHGAP12, DOCK10, ADAMTS1, HHAT, ARHGEF4, SLC16A1, SMIM19, SORCS2, TRPC6, SLC9D1, SNRPD2, CNN2, ASPN, LRRC8D, ZFX, PHF3, TCIM, PPP1R3C, IRAK1, SOX9, RERE, ADGRG2, LIMCH1, CES3, NR3C2, ATP13A3, SACM1L, STING1, ALDOA, ANO1, S100A6, MAP4, FYN, SSPN, NTM, ABCC4, COMMD3, KIF14, ANK2, EBNA1BP2, PTPRE, HES1, MYO1B, ELOVL6, CDCA5, MISP, TIAM1, RDH10, IGSF6, ABR, COL6A2, GATA2, MINPP1, PPP1R12A, B4GALT4, CD47, UBXN4, SYT2, MAP2, OXR1, ENSA, CORO2B, NEDD9, UBE2D2, ELMOD1, YARS2, HEG1, LIFR, DTNB, HPCAL1, CBX7, NT5E, GEMIN4, PJA1, AGA, RGS1, ANTXR1, WASF3, ZNF217, PDE4B, TASL, CHI3L2, AHCY, ANXA1, PTPRZ1, ACTR1B, VWF, APLP2, KRT18, SMYD2, ING1, GTF2E1, LUC7L3, CNGB1, FAM110A, PTTG1, BLMH, VPS37C, SAR1A, TCF7L2, ABLIM3, TPST2, PRSS3, RGS20, NT5C2, PAX6, UBE2G1, FBXO8, NRIP1, FXYD5, KLHL29, ISOC1, KRT31, FBN1, PARVA, INHBB, EPCAM, ACACB, FOXQ1, ASH2L, AP2B1, RECK, ACSL4, SMTN, ENO1, NME3, ALDH6A1, OSBP, HDGF, PAX8, FABP6, CTNNB1, SRPK2, SMARCA4, CEP63, ETS1, CLDN10, SMAD3, HCFC1R1, FGF2, CST6, CLDN1, BNC1, KIF21A, TTC32, TPM1, TNFAIP1, MAP3K8, PHLDA1, XYLT1, TK1, LYPD6B, TENT5B, DIAPH2, RPTN, UBE2F, USP47, PHYHD1, BCR, PFKP, SIK1, SAMSN1, FTSJ1, LTBP2, AXL, PBX3, TLE4, IL6, ITGA7, HCCS, IL24, RAB2A, KANK2, SERPINB1, CXCL13, SAA1, SMARCC2, SERPINB8, CALCOCO1, AP1S2, EGR2, AGGF1, TUBG1, SLC7A1, TENT5A, AZIN1, MYRIP, MRAS, GSAP, MLLT3, P2RY14, FAM131A, HS3ST3A1, FTO, ATR, MITF, C1QBP, VAPA, MASP1, ADCY9, ANGPT1, MAP4K4, GNL1, STARD13, NDFIP2, GFPT1, ZMIZ2, DUSP6, RGS5, PFN2, PALLD, COL4A6, APP, PIM1, CEP290, RAPGEF6, PKP4, RHCG, CD93, USP46, TYRP1, PELI2, PPARG, TGM5, NUAK1, SLIT3, PRMT1, CAV3, AMOTL2, ZFP36L1, DCTN6, SVIL, ZBED2, RIT1, TP53INP2, CADM1, TOP2A, KYNU, PPARGC1A, DAB2, SYK, MOSPD2, TCOF1, NCBP2, GPX4, LDB2, SPAG16, PPP4R1, SCNN1B, COL13A1, FPR1, EHD3, AUTS2, CPM, MAOA, MMP13, C3orf52, DTYMK, FOXJ2, TLCD3A, LPIN1, GOLM1, ARFGEF1, STK4, ZC3H14, ABCC3, BMP7, TMPRSS5, LMNB2, DNAL4, MEF2A, GNLY, MUC15, IGFBP6, MEF2D, HAUS4, DDAH1, SHROOM2, PDE4DIP, UMPS, ASPH, PLAAT4, C17orf75, ABCC5, SOX21, PITPNC1, MYLIP, MT2A, TRIM38, GADD45A, PER1, SPTAN1, NOP56, OCA2, MXD1, CDCA7L, PPP2CA, TGFA, CALML3, POU2F2, PTPRB, CSNK1A1, ABCC1, PPP2R3A, LZTFL1, STAC, PDCD6IP, LAMB1, SSBP2, CA3, RRAS, NDRG4, KCNS1, CEP55, HSPA8, ENPP2, SOCS3, FCGBP, CTSL, GALC, BAMBI, RARS1, TSHZ3, SLC16A7, LARP1B, LLGL1, LRIG3, DGKD, KLF13, ATP10D, KCNK12, HLF, SLC2A9, SLC46A2, SCARB2, STAM, MBNL1, CALD1, HAT1, KLHL5, KCNJ2, RPP40, TBX3, PPIF, ARL4A, MYLK, MTRR, ADK, PCMTD2, ANTXR2, TRIM23, UBR4, ABCA12, TMEM94, HAS3, TMEM43, BTBD8, TFPI, RTP4, NOVA1, EIF4G3, THBD, FRMD4A, ATP11B, CSRP1, ANXA3, RRM2, PDZD2, CLCN5, RBPMS, C1orf116, SACS, STOM, UCHL3, RARA, MPEG1, RALB, GSTA3, SEMA5A, ZNF32, VEGFC, ISL1, CFDP1, YAP1, ARHGAP21, AHNAK2, ABL1, FGFBP1, CASP3, SLC2A1, MYH3, KCNN4, NAB1, CDC7, PTPRM, GPX1, RMND1, TBC1D4, METAP1, SYNE1, ABI3BP, PRKCQ, TNNC1, CCND2, PMEPA1, BST1, ACSL3, PRLR, ABHD17C, SLC2A3, BABAM2, VAV3, CXCL12, DDX46, SPTBN1, TIMELESS, VPS13D, NFX1, DPYSL3, ZNF280D, TMPRSS11D, PKD2, RGS3, ITCH, NPAS1, GOLIM4, ACTN1, LAMB3, UBA6, DSPP, ANKRD10, HOMER1, AOX1, TBC1D8, CHRM3, AASS, DAG1, TARS1, ADGRL2, FRY, TNFSF13B, LMCD1, EMP1, ERBB3, PDPN, SPTB, DAAM1, IRF1, DNM1L, CCNG1, CTSB, FHL2, ITGBL1, OSBPL8, PPARD, RPL34, MEST, ARK2N, RPL26, CEP57, DYNLRB2, CD44, RBL1, KIF2C, PPP3R1, ATP2B4, DYSF, FSTL1, CLMN, ITGB1, DYM, GPC1, HIVEP2, SST, ACSS2, IFI16, PIK3CB, NFKBIA, LRRC20, LAX1, NOTCH1, ADAM9, NEDD4, SETD2, SIPA1L3, TFDP2, STAU2, SFRP1, HK2, STARD5, KCTD20, ABLIM1, FLNB, NEURL1, ATG12, ATL3, ANKH, VCAN, CRIM1, CPA3, ACVR2A, HEBP1, EFHC1, TUBA1C, TCF12, DOCK1, CEMIP2, YPEL2, ZNF184, NFIL3, DYRK1A, TFEC, NLGN4X, TOM1L1, MKLN1, CST3, MOAP1, PEG10, PLCL2, AMFR, PDGFRA, LGALS3, IQGAP3, ADAM10, DDR2, TAF1B, NSF, MRPL19, CCND1, CIRBP, NANOG, FARP1, COL4A5, RHOB, NAV2, LTBP1, TGM3, ATXN7, SERPINB2, HBEGF, PARK7, ATF3, CSGALNACT1, EPAS1, FOXE1, ATP23, CD55, TNFRSF21, SLC12A8, SS18, KREMEN1, NFYB, DDR1, GIPC2, PTHLH, FOLR3, CNTNAP2, EPHB2, ATP2A2, MMP7, GAS7, SQOR, FKBP1A, GJA1, RALGPS1, FGD3, GALNT6, CDC42BPA, SLC35A1, RNF144A, NOCT, CREB3L2, ODC1, SGCE, UAP1, AKR1B1, CYC1, NANS, SPRY2, LTBP4, FAM3C, PAWR, DAPL1, WIF1, PDE2A, GM2A, CTDSP2, PDHA1, ARAP3, SV2B, IL18, EPHB1, MAP3K7CL, SLC12A2, PRB1, CNIH1, MTHFD1L, ARB2A, PRELP, TNC, SRGAP2, COL4A2, JADE2, PAPPA, NIN, COL5A3, PDLIM5, CD58, RALA, CCDC85A, CITED4, HOXC13, IVL, KCTD3, KDM4C, PCDH7, CNN3, MMD, MMP1, LPAR1, MX1, PLD1, NUMA1, SLC5A1, PC, SH3KBP1, UPP1, KCNMA1, DCUN1D5, MED14, SLC16A14, IGFBP5, DUSP14, ACOX3, AKAP7, ATP2B1, TBC1D9, OSBPL5, ITPR2, ZNF107, SH3BP5, CDC42EP3, ADAM17, CAMK2N1, C1orf198, MICAL2, GEM, SPPL2A, DIPK2A, ANKRD50, MN1, NENF, SAXO6, SOCS2, PDE1A, PTGER4, SACK1A, POU3F1, COX7A1, MBP, PROS1, CENPF, TIMP4, RNF128, MID1, MGST1, MACIR, XDH, NFASC, IL7, RAPGEF4, FBLN2, EVC, SRGN, GJB6, GRB14, CHD9, CAPN3, CDC42EP4, JADE1, RXRA, SNRPF, PLCB4, TFAP2C, CAV2, USP34, H2AZ1, PLEKHA5, TRIM14, IRS2, DOCK9, CIDEA, APCDD1, CCN5, C2CD2, KRR1, CUL2, ABAT, LGR4, CRISPLD2, ARHGAP25, CD69, ACP7, KIF25, PTPN2, DLG1, GTF3C1, H1-2, SLC1A5, DDX1, RND3, BIRC3, PRRX1, PYGB, CMTM7, JUN, STX6, HTRA1, QSOX1, DST, CDC42EP2, PPP2R5E, VAMP5, DDX52, DYNC2LI1, ARID5B, SESN3, SNTB1, SMOX, SCNN1A, SLF2, CASK, ALPL, PCP4, TRAK1, ABCC9, FOSL1, DUSP1, ACOT9, TACC2, TCP11L1, NUFIP1, DAAM2, S100A10, RBKS, LAMA3, API5, EIF4G2, CASZ1, APOL1, KLF7, LHX2, GRAMD2B, TMEM222, SPP1, ADAM23, GBE1, RIMS2, COL12A1, F2R, ACO1, LY96, CDKN1C, CTSC, NAV3, CAP2, ST6GALNAC2, RALGPS2, CASP4, IL4R, FAM13A, GPR183, IL34, TMED10, ADGRG6, FOXC1, FBN2, POLE4, CBR4, ATP12A, CTLA4, BIN1, EPSTI1, RAPGEF2, B4GALT5, EREG, IGF1R, SEZ6L, WSB2, ERRFI1, TNS3, COL5A2, TUSC3, SLIT2, EGFR, CRCT1, ATOX1, SNCA, TXNRD3, CSPG5, ALOX5AP, PLAU, RHOBTB3, MXRA5, NAMPT, ST3GAL1, MGST2, GALNT10, ARHGEF12, SEMA3C, FRMD8, CGNL1, CLEC3B, SPRY1, ATP1B1, EIF3F, S100A2, SP3, DYRK2, TNFRSF1B, NMT2, ADGRL3, TTC33, DCUN1D3, PANX1, MPZL1, MYO5A, RRP15, RANBP3, NR4A3, GYG2, ATP11A, BIRC6, CCDC3, GLS, TRIM25, PTPRF, GYPC, AHNAK, CDC6, CCL20, SLC9A1, WNT5A, EPS15L1, AGTR1, ADGRF5, SHC1, AACS, PDXK, FEZ1, KCNQ1, DSTYK, NOX4, RASGRP1, NUP50, SPTLC3, PCNX1, TOMM7, SCFD1, PGRMC2, ATP6AP2, FOXN2, CENPA, LAMC2, DNAH3, RRAS2, ZFP36L2, ESRRG, LRP6, LAD1, COL14A1, MACF1, ARAP2, IL1B, ESR1, INPP5A, EHF

Column: ncomms14744-s7.xlsx-AP-1_signature-AP-1_signature_genes
Caption: Supplementary Data 6Overlap between NHK and SCC13 ranked gene target hit lists and WNT signalling pathway genes and AP-1 signalling-associated genes
Genes (46): PLAU, CCND1, LAMA3, NFATC2, CCL2, MMP9, TXLNG, MAFG, USF2, GJA1, JUNB, MMP2, MAFK, BGLAP, NOS3, MAFF, SP1, IVL, JUN, FOS, NFATC3, THBD, NRL, MAF, ATF2, MMP1, FOSB, MGP, LIF, FOSL1, BATF, MAFB, ITGB4, NFATC1, CXCL8, JUND, PLAUR, FOSL2, CCNA2, HMOX1, EP300, IL6, DMTF1, COL1A2, ATF3, DCN

Column: ncomms14744-s7.xlsx-SCC13_overlap_AP-1-number_of_overlaping_targets
Caption: Supplementary Data 6Overlap between NHK and SCC13 ranked gene target hit lists and WNT signalling pathway genes and AP-1 signalling-associated genes
Genes (14): FOSL1, NFATC3, CCNA2, MGP, MAF, FOSL2, JUND, MAFF, BGLAP, IL6, PLAUR, FOS, MMP1, ATF2

Column: ncomms14744-s7.xlsx-WNT_signature-WNT_signalling_pathway_genes
Caption: Supplementary Data 6Overlap between NHK and SCC13 ranked gene target hit lists and WNT signalling pathway genes and AP-1 signalling-associated genes
Genes (92): WNT7A, WNT16, PORCN, FZD2, WNT5B, CSNK1G3, WNT9B, CXXC4, PYGO1, NKD1, APC, TLE1, SFRP2, WNT2B, PPP2R1A, SFRP4, WNT8A, AXIN1, FZD3, RHOU, TCF7L2, EP300, CSNK2A1, DKK4, WNT9A, FOXN1, DACT1, WNT3, WNT11, CSNK1D, FZD7, CSNK1G2, FZD6, TCF7, FGF4, TLE6, NLK, CBY1, WNT4, LEF1, LRP6, WNT2, DVL3, CSNK1G1, DVL2, SFRP1, CSNK2A2, NHERF1, GSK3B, SFRP5, LRP5, FZD4, CTNNB1, FZD8, FRZB, WNT5A, DVL1, KREMEN2, FZD1, WNT10B, TLE3, CSNK2B, FZD10, MYC, KREMEN1, WNT1, PPP2CA, DKK2, CTNNBIP1, TLE4, WNT10A, DKK1, WNT3A, DKK3, FRAT2, TCF7L1, GSK3A, FBXW11, BTRC, PYGO2, FZD9, FRAT1, SENP2, WNT7B, WNT6, TLE2, PITX2, CCN4, WIF1, WNT8B, AXIN2, CSNK1A1

Column: ncomms14744-s7.xlsx-SCC13_overlap_WNT-number_of_overlaping_targets
Caption: Supplementary Data 6Overlap between NHK and SCC13 ranked gene target hit lists and WNT signalling pathway genes and AP-1 signalling-associated genes
Genes (47): CTNNBIP1, FZD2, CTNNB1, PYGO2, WNT3A, LRP5, WNT2, TLE1, WNT4, CSNK1D, FBXW11, APC, FZD4, CCN4, WNT1, FRAT1, CSNK2B, SENP2, FZD7, FZD3, DVL1, FOXN1, KREMEN1, DVL3, WNT16, TCF7, LEF1, BTRC, PPP2R1A, FZD1, CSNK1G3, TCF7L1, WNT2B, MYC, WNT3, TLE2, WNT10A, DVL2, TLE3, PPP2CA, DKK3, WIF1, CXXC4, WNT9B, CSNK1A1, TCF7L2, KREMEN2
